Paper: PMC8323483
Source: Rummagene, which extracts columns of genes from supplementary tables. Genes are given as human symbols even where the study used another organism, and not in the table's order.

Column: 12859_2021_Article_4192.nxml--Gene_name
Caption: consider genes with two isoforms. From all genes in the human genome, we selected **1**  The 29 genes (with two isoforms) used to compare the performance of RPiso and RibomapALG3CNRIP1COL5A1COQ6CRY2EEF1E1EGLN3GALNT2KLF10LCORLLIG3LRIG3LRP5LYSMD1MAP1SMAT2BNAF1NDUFA11NSMAFNT5DC2PPIL3PRKG1RASA1RFC3RPS15CPDPPP2R2ARPL14SUCLG2
Genes (29): ALG3 CNRIP1 COL5A1 COQ6 CPD CRY2 EEF1E1 EGLN3 GALNT2 KLF10 LCORL LIG3 LRIG3 LRP5 LYSMD1 MAP1S MAT2B NAF1 NDUFA11 NSMAF NT5DC2 PPIL3 PPP2R2A PRKG1 RASA1 RFC3 RPL14 RPS15 SUCLG2
